Gene lists read by software from the paper's tables and supplementary files (Rummagene). Names were converted to human gene symbols, whatever the organism studied; row order is not kept.

Genes (5): RPL27, RPS13, RPS15, TBP, TUB
Column: genes-12-01253.nxml--Primer
Caption: Ct values of the seven candidate reference genes varied under the five experimental conditions (**Table 3**)  Distribution of the Ct values of each candidate reference gene in T. absoluta (mean ± SD)TreatmentTBPTUBEF1-αβ-actinRPS13RPS15RPL27

Paper: PMC8391263
